Paper: PMC6813416
Source: Rummagene, which extracts columns of genes from supplementary tables. Genes are given as human symbols even where the study used another organism, and not in the table's order.

Column: Data_Sheet_1.docx-0-Gene_condition
Caption: contralateral bone tissue no significant changes in marker gene expression levels could be detected (**Supplementary Figures 1A,B**)  Click here for additional data file
Genes (8): CCR7, CD14, CD163, CD68, CD80, KDR, MRC1, VEGFA
